Paper: PMC9687227
Source: Rummagene, which extracts columns of genes from supplementary tables. Genes are given as human symbols even where the study used another organism, and not in the table's order.

Column: biomedicines-10-02738.nxml--Protein
Caption: tumor. A summary of the 12 proteins’ modes of action can be seen in **Table 4**  Description of the top 12 proteins with the lowest p-values modes of actionAREGDLL1FurinIL-6MIC-A/BMUC-16TGFαTNFRSF6BVEGFAFASLGGPNMBHGF
Genes (8): TNFRSF6B, IL6, AREG, GPNMB, FASLG, VEGFA, DLL1, HGF
